Paper: PMC2323970
Gene lists read by software from the paper's tables and supplementary files (Rummagene). Names were converted to human gene symbols, whatever the organism studied; row order is not kept.

Column: 1471-213X-7-141-S1.xls-Tabelle1-Unnamed_1
Caption: transmission by ARMS-qPCR, we sequenced the mitochondrial control region and the mtDNA genes MT-ND4L, MT-CO**1**  Additional file 1Non-discriminative (ND) and discriminative (D) primer/TaqMan probe sets for detection of mtDNA heteroplasmy by ARMS-qPCR and REMS-qPCR  Click here for file
Genes (9): CENPX, DIO2, DIO3, MAB21L3, MT-ND1, MT-ND2, MT-ND3, MT-ND4, UBA7

Column: 1471-213X-7-141.nxml--Clone
Caption: of the biological material (Figure 1). Only the recipient oocytes used to clone CA1, CA**2**  Polymorphisms in the coding region of the mitochondrial genomes of donor A and its clonesMT-RNR2MT-TFMT-CYBMT-ND6MT-CO1MT-CO3MT-ND4LMT-RNR1MT-TG
Genes (10): CA1, CA2, CA3, CA4, CA5A, CA6, CA7, CNR1, CNR2, RB1CC1

Column: 1471-213X-7-141.nxml--Gene
Genes (5): MT-CO1, MT-CO3, MT-CYB, MT-ND4L, MT-ND6
